Paper: PMC7487953
Source: Rummagene, which extracts columns of genes from supplementary tables. Genes are given as human symbols even where the study used another organism, and not in the table's order.

Column: 12951_2020_676_MOESM2_ESM.xlsx-Table_S5_Proc_mean_Intensity-Gene_names; 12951_2020_676_MOESM2_ESM.xlsx-Table_S6_Intensity-Gene_names
Caption: was assessed (List of protein identified in each compartment is presented in Additional file **2**)  Additional file 2: Table S5. Processed mean intensity of corona proteins LC–MS/MS data. Table S6. Raw LC–MS/MS data of detected corona protein intensity. Information Table S5. Information Table S6
Genes (620): BPGM, HSP90B1, PGAM1, EFHD1, CAP2, VCL, MYH10, NOS3, CDC42, PYGB, GP9, HSD11B2, DYNC1H1, TBCA, DYNLL1, CSNK2A2, EPB42, DPYSL2, VWF, KRT2, MAP7D1, CAPZA2, ENO1, C4BPA, PA2G4, RPS9, JUP, UCHL3, TACC2, REEP5, DYNC1LI2, NAPRT, AGFG1, AHNAK, GANAB, PTGES3, KRT8, XPNPEP1, CNOT12, RNPEP, FGG, PSMD1, CRIP2, KRT19, NUCLEOLIN, PGD, SQSTM1, ESYT1, HBG2, UGP2, EZR, CSE1L, VTN, FARSB, ANXA6, RRBP1, RPLP2, RPS3A, PHYHIPL, TFRC, CKAP5, ADAM12, ARPC1B, CA1, RPS12, AARS1, IDH1, CHP1, SEC31A, NHERF1, CD200, A2M, AIMP1, HNRNPK, STAT5B, VDAC1, ACTN4, COPB1, RPS18, AP1B1, RPL22, C6, PRDX6, CA2, ITGAV, CAPN6, CAPN1, FN1, PKM, SERPINF2, HMGB3, HSPA4, NIBAN2, F11R, SPTA1, C9, HSPB1, AP2A1, CCT5, STS, SND1, DNAJA1, CAPNS1, IGF2BP3, GNAI2, FHL1, FKBP15, KIF5B, ANKFY1, CAP1, PSMA6, CLIC5, PDLIM2, PNP, THBD, SH2D5, FUBP1, RELCH, NCEH1, APOH, RACK1, PRDX1, PHLDA2, SEPTIN11, ANK1, C3, PPP1R21, S100P, DSG1, AAK1, LGALS8, HPX, RPL4, RNH1, RABGGTA, YWHAH, IQGAP1, NAMPT, TPP2, TKT, PFN2, VPS35, HNRNPH1, PSMA2, NOTCH2, CLINT1, DARS1, SRP19, BAG6, NAGK, PAICS, ESAM, KNG1, HSPA5, RPL10A, EIF3I, ALDOA, CLIC3, STT3B, KRT9, LCP1, ALPP, DNM1L, PAK1, MYH9, HSPA8, CBR1, STARD13, RPS28, ANK3, ERP44, GNAQ, KRT6C, KRT5, ATP6V1B2, IGSF3, PSMD12, VWA5A, SWAP70, HSPD1, DCTN2, ANXA11, COPA, CAPS, PSG3, PSMD8, EHD1, HRNR, KIF2A, CYFIP1, TF, EIF5B, KRT17, RANBP9, PGK1, OSBP, AP2B1, EPN1, PRKAA1, WDR13, SLK, TXN, NECTIN4, IMPDH2, YWHAZ, PDCD4, TUBA4A, USP5, GSK3B, COPS4, LANCL2, CLU, HOOK3, PSMB1, LNPEP, EEF2, STK26, ANXA4, PSMC5, STARD10, CCT7, EPB41L3, SLC2A1, LRP1, VCP, RAB1A, THOP1, EML2, CHMP2A, ANXA1, BCR, LAMP1, GALE, LRRC47, TTR, CCT2, EPRS1, PURB, USO1, CLIC1, APOE, SLC3A2, AP3D1, TPI1, ATP1A1, SH3KBP1, FGA, ITIH2, SLC7A5, NUDC, UPF1, YWHAB, CAND1, GDI1, HECTD3, LDHA, GSS, PSMC6, CDA, EEF1G, PICALM, LYN, INSR, GSTP1, ITGA2B, FLOT1, KIF21A, SERPINB9, AFM, DDOST, EIF4H, SCARB1, CSRP1, TPM3, POR, PFKL, OTUB1, RASA1, HNRNPF, EPB41L1, EWSR1, EIF3A, PGM2, TUBB4B, CLTC, EXOC3, TFG, FOLR1, UBA1, PSMD6, PAK2, MARCKS, STOM, GIT1, LIN28B, FHIP2A, ANXA5, PPP2R1A, ITIH4, RPS5, TJP2, PSG2, PGLS, GNA11, GNG12, UNC13D, SEC22B, MMRN1, RTN4, EIF3B, FKBP4, STK10, SEC23A, GC, EPS8L1, GET3, UBR4, TPD52L2, EGFR, PDIA3, SRP9, COBLL1, DNAJC8, CALR, SERPINA1, ACTR1A, TPBG, P4HB, ENTPD1, SERPINB6, GAPVD1, DYNC1LI1, PSME1, CDC37, SAA1, ECPAS, EIF5, ACO1, RAD23B, PURA, TMEM43, APRT, AHCY, PGM1, RABGAP1, PSMC3, HUWE1, SGTA, ALB, PDIA4, SNX2, PPP1CB, RPS3, CD55, EPB41, HSP90AA1, AP2M1, PLPP3, SPTB, GP1BB, TCP1, RPSA, ATP6V1A, S100A11, EIF4A1, ENDOU, RDX, CARHSP1, SNAP23, EXOC7, APEH, AP3B1, AGO2, PRMT1, DSTN, PSMA5, TXNRD1, LARS1, GFUS, CORO1B, RARS1, CD59, GOLGA4, RPL18, BCAP31, APOA4, TLN1, SNX9, SNX6, CAST, PSMD2, ADIRF, SPAG9, SLC9A1, RAB10, NANS, PSMB5, TPPP3, DHPS, PRKCSH, HSD3B1, HBA1, PLG, CEMIP2, ATIC, CRYAB, KLC2, DSP, PSMA1, ACTR1B, MYOF, PPIA, DAB2, RPS2, RAB5B, GIPC1, MPP1, LMAN1, HDGF, TNPO1, GMPPB, CCT4, BSG, ATP6V0A1, GSN, SCCPDH, MYLK, CAPZB, UBE2L3, TUBA1C, NEK7, SLC4A1, IARS1, ADH5, GULP1, SOWAHC, AKAP13, CCT6A, ANKRD13A, EXOC2, HSPH1, EEA1, CLIP1, HDLBP, EEF1D, FLNA, PF4, YWHAG, PSMD11, FGB, PSAP, BAG3, C4B, TXNL1, SEPTIN9, CANX, STEAP4, GNAS, HRG, YWHAE, ARHGDIA, PSMD13, NT5E, DCTN1, ITGB3, ATP2A3, PACSIN2, SERPINB2, RAP1B, ETF1, GNAI1, RAN, PROS1, KPNB1, BZW2, CFP, STX7, CCT8, CCT3, PSMD3, SKP1, GDI2, PRDX2, APOB, CFH, UGDH, XPO7, RAB7A, LPA, EIF2S1, PDIA6, A1BG, KRT14, GAPDH, ATP5F1A, IQGAP2, NCKAP1, PTPRF, EIF3G, THBS1, ITGA5, ERP29, NSF, EPS8L2, PFDN2, RAB5C, ZYX, ITGB1, SMS, MYL6, HBB, ENG, GDPD5, FASN, PFN1, ATP1B3, CYP19A1, HNRNPA2B1, TOM1, GFPT1, PDLIM5, APOC1, PLXNB2, BLVRB, TGM2, DIAPH1, GSR, KRT16, ACLY, KRT7, PAPPA2, PSMB4, SLAIN2, KRT10, PLIN3, ACTN1, RALB, HYOU1, IRS2, UGGT1, PRKAR1A, MON2, ARFIP1, EIF3L, AHSG, PLEC, VPS26A, MDH1, RPS4X, EFHD2, WDR1, SNX1, PRDX5, APOA1, CUL5, HSP90AB1, APOC3, TWF1, EML4, EXOC4, AP3S1, TAGLN2, PDCD6IP, YWHAQ, CLTB, ARHGAP17, DIP2B, MYO1C, HACL2, HSD17B1, HSPB8, STIP1, HBD, DPP4, CAPZA1, DNAJB1, RAI14, APOC2, HPGD, PDCD10, BASP1, EXOC5, PSMC2, PACSIN3, NFKB2, CFL1, COPB2, CNDP2, KRT18, PSMD14, PSMA3, PALM2AKAP2, NAP1L4, CD46, RPL5, KPRP, TPM4, PARK7, MTAP, SUGT1, ACTR3, APOA2, CORO1C, NARS1, ITGA6, PSMD7, KRT1, LDHB, SEPTIN7, PCBP1, USP14, UBQLN1, PPIB, COPG1, DYSF, INPPL1, EIF3F, AP2A2, CAT, COMT

Column: 12951_2020_676_MOESM3_ESM.xlsx-Table_S7_Trans_med_norm_int-Gene_names
Caption: on PS-particle coronas in the fetal circulation (Additional file 1: Figure S4. Additional file **3**)  Additional file 3: Table S7. Log2 transformed median normalized intensity of LC-MS/MS detected corona proteins. Information Table S7
Genes (453): CLIC3, PDCD10, DNAJA1, AHCY, AP2A2, PPP1CB, NT5E, PSMA2, RABGGTA, ESAM, TPBG, NAMPT, SMS, EIF4H, KRT16, GOLGA4, CRYAB, HSD17B1, PLPP3, TOM1, VWA5A, HSPH1, ADIRF, RRBP1, CNOT12, RARS1, PSMD8, TKT, ATP1B3, HSP90B1, VCP, SCARB1, TPI1, EIF4A1, FASN, EEF2, SND1, TPPP3, TFRC, BAG6, RANBP9, NEK7, VPS35, RPS3, MTAP, DYSF, RDX, CLTB, ALB, XPNPEP1, PSMD14, EIF3L, REEP5, DIP2B, DNAJB1, EPS8L1, EFHD2, HOOK3, PSMD3, GSS, DCTN1, HNRNPA2B1, ANK3, SLK, MAP7D1, ALPP, ADAM12, PURB, APEH, PICALM, PSMA6, SERPINF2, EWSR1, VPS26A, COPA, PSMD12, AP3S1, SAA1, PA2G4, ANXA11, ACTR1B, TFG, FKBP4, RAB10, CARHSP1, PPIB, SNX2, USP5, SPAG9, EIF3A, ATP6V1B2, RPS4X, KRT18, EXOC7, PYGB, RPS12, CAPN6, YWHAE, TMEM43, AP3B1, CDA, INPPL1, GFUS, CALR, P4HB, COPB1, PSG2, GNAQ, GALE, YWHAB, GSTP1, SUGT1, STARD10, EGFR, PSMD13, STS, PDCD4, EIF5B, LIN28B, HSPB8, EEA1, TXN, TCP1, COPG1, ARHGDIA, EIF2S1, PDLIM5, FGA, CAPS, AFM, ZYX, PLEC, USO1, PGM2, HPGD, MARCKS, KIF21A, PTGES3, CCT2, EIF3I, PSMD2, HSPA4, DPP4, GET3, CDC42, TUBB4B, CAPZB, GSR, LARS1, BAG3, DIAPH1, EXOC2, DCTN2, PDIA6, SLAIN2, SEC22B, ANXA5, THOP1, PACSIN2, UGDH, CLIP1, IQGAP2, RPS28, PALM2AKAP2, TGM2, PPP1R21, STEAP4, OSBP, PRMT1, AP2A1, DYNC1H1, PSMC6, CSRP1, PFN2, CAPZA1, IQGAP1, NCEH1, CAPNS1, PACSIN3, HSPA8, KRT10, GFPT1, SRP9, UBR4, EIF5, LANCL2, SKP1, LNPEP, AAK1, UBA1, GNG12, CCT3, BASP1, SCCPDH, CEMIP2, PKM, CAP1, S100P, HYOU1, RPSA, ITGAV, BPGM, RNPEP, PURA, TWF1, USP14, NSF, SNX1, SERPINB2, PGAM1, PAK2, DAB2, EPN1, PSMA3, RABGAP1, CCT7, CCT6A, FKBP15, PGD, AP1B1, GIT1, RAB5C, SEC23A, PGM1, PGK1, KRT14, ANXA4, KRT1, TPD52L2, SLC7A5, RELCH, PSMB4, MDH1, HMGB3, DNM1L, RPL10A, KLC2, ATP6V0A1, IGSF3, EIF3F, PDLIM2, CCT8, ANKFY1, SNAP23, UBQLN1, HNRNPK, YWHAG, RAD23B, RPL5, IARS1, ENDOU, CAP2, ITGA5, EIF3B, HSPA5, RPS5, PSMC5, KRT9, INSR, RPS18, HPX, UCHL3, DYNC1LI1, WDR13, CKAP5, NCKAP1, CNDP2, PPP2R1A, CCT5, SQSTM1, KPNB1, IRS2, BZW2, STK26, PSMD11, EPB41L1, SERPINB9, PSMC2, DSG1, EHD1, PLIN3, CD46, PRDX6, GIPC1, NOS3, LRRC47, HRNR, RPS3A, TXNL1, DYNLL1, PHYHIPL, SWAP70, EEF1G, PSMC3, PSMD1, NANS, HSP90AB1, SPTB, PFKL, UBE2L3, BCR, NAP1L4, FARSB, PFDN2, SLC4A1, HNRNPH1, PPIA, PHLDA2, RPL18, MYO1C, LYN, SLC9A1, ARHGAP17, PTPRF, DDOST, EXOC5, NAGK, CORO1C, FHIP2A, UNC13D, ENTPD1, THBS1, APOA1, ACTR1A, HDGF, SH3KBP1, COPS4, ITGA2B, EXOC4, KRT2, HSPB1, PSME1, SEC31A, LAMP1, CYP19A1, HNRNPF, EFHD1, FLOT1, CBR1, AARS1, HSD3B1, PSMD7, COBLL1, SERPINB6, RAI14, FOLR1, TNPO1, SGTA, DYNC1LI2, HSD11B2, ATP1A1, ENO1, CSE1L, AHNAK, DARS1, CCT4, SNX9, IMPDH2, CANX, IDH1, EML4, DNAJC8, ARPC1B, ACTN4, ANKRD13A, ETF1, PRDX5, DSTN, PRKCSH, GNAS, STARD13, GDI2, CLIC5, ITGB1, ACO1, KRT6C, TJP2, PLXNB2, YWHAQ, CA1, UGP2, NAPRT, STAT5B, PAK1, GSK3B, FHL1, SPTA1, PRKAA1, KIF5B, ANXA6, COPB2, EZR, GDI1, ANXA1, KPRP, GMPPB, RPS9, THBD, PGLS, TXNRD1, CDC37, AIMP1, PCBP1, CAPZA2, GNAI1, SLC3A2, RACK1, FGB, PSMD6, PRDX1, RALB, PSMB1, PAICS, TUBA4A, APOE, GDPD5, PSMA1, CRIP2, NUDC, HBG2, GNA11, HSP90AA1, NARS1, ENG, RPS2, YWHAZ, ARFIP1, EEF1D, RPL4, LCP1, CYFIP1, RPL22, PSMB5, TACC2, TAGLN2, WDR1, NIBAN2, CAND1, HDLBP, TBCA, CLIC1, CORO1B, IGF2BP3, EML2, KRT7, AP3D1, LPA, HACL2, DHPS, EIF3G, CHP1, HUWE1, RNH1
